Paper: PMC6509865
Source: Rummagene, which extracts columns of genes from supplementary tables. Genes are given as human symbols even where the study used another organism, and not in the table's order.

Column: 12859_2019_2737_MOESM1_ESM.doc-14-Symbol_aliases_in_GeneCards
Caption: temporal and spatial context (Fig. 2; see details in Methods section and Additional file **1**)  This additional file contains the following supplementary materials. Text S1 Details of multiscale modeling. Figure S1 3-D vascular tumor profile at 150 h from different views. Figure S2 The survival rate of tumor cells treated with EGFRI combined with VEGFRI at different time points before 240 h. Table S1 Kinetic equations of EGFR signaling pathway. Table S2 Coefficients of kinetic equations of the EGFR signaling pathway. Table S3 Kinetic equations of the cell cycle. Table S4 Parameter in cell cycle pathway. Table S5 Parameters of PDEs in the model. Table S6 Genes in the VEGFR signaling pathway. (DOC 1227 kb)
Genes (69): CCDC88A, MAP3K2, PRKCH, MAPK14, RALGAPA2, AHSA1, CC2D1A, RNF19A, PTK2, MAP3K1, GLRX3, PRKD3, PRKCG, MAPK1, EPHB2, MAP2K3, SUPT20HL1, MAP2K4, MAPK13, SUPT20H, GRAP2, MAPKAPK5, AIMP2, GAREM1, MAP4K5, AKT2, PRRT2, NIBAN2, AKTIP, MINK1, PRKD1, PPP1R14D, RPP38, AKT1, MAP4K2, MAP3K5, PRKCA, MAP4K3, MAPK3, PARD3, TBC1D4, CIB1, MAP2K7, RIPK4, PRKCB, MAP2K1, MAP4K1, MAP3K15, MAP3K4, SYP, PPP1R14C, DIPK2A, PRKDC, CRK, PA2G4, AKT3, MAP2K2, POLDIP2, PRKCZ, MAPK12, PPP1R14A, MAP4K4, GAPDH, MAPK11, HJURP, MAP3K3, MAP2K5, AKT1S1, MAP2K6
